Paper: PMC12065841
Gene lists read by software from the paper's tables and supplementary files (Rummagene). Names were converted to human gene symbols, whatever the organism studied; row order is not kept.

Column: 41467_2025_59644_MOESM1_ESM.pdf-1-Antibody
Genes (10): BNIP3, BNIP3L, FUNDC1, GAPDH, MAP1LC3B, MFN1, MVP, NEDD4L, PINK1, VDAC1
